Paper: PMC12655265
Source: Rummagene, which extracts columns of genes from supplementary tables. Genes are given as human symbols even where the study used another organism, and not in the table's order.

Column: pharmaceuticals-18-01759.nxml-Table_1-Unnamed_0
Genes (7): PPARG, HSP90AA1, ESR1, IGF1, CASP3, SRC, ALB
